Paper: PMC13770674
Gene lists read by software from the paper's tables and supplementary files (Rummagene). Names were converted to human gene symbols, whatever the organism studied; row order is not kept.

Column: mmc1.docx-1-Gene_names
Genes (7): NR1H4 VLDLR GAPDH PTPN6 CYP7A1 CPT1A FASN
